Gene lists read by software from the paper's tables and supplementary files (Rummagene). Names were converted to human gene symbols, whatever the organism studied; row order is not kept.

Genes (1358): AAK1, ABCB4, ABCC11, ABCC9, ABCD2, ABHD18, ABHD4, ABHD6, ABI3BP, ABLIM2, ABTB3, ACAD11, ACBD3, ACOXL, ACTR6, ADAD1, ADAM12, ADAM32, ADAMTS12, ADAMTS14, ADAMTS17, ADAMTS20, ADAMTS6, ADAMTSL3, ADCY1, ADCY10, ADCY2, ADCY4, ADD2, ADGRF3, ADGRG3, ADGRL2, ADGRL3, ADK, ADRA1A, AFF3, AGBL3, AGBL4, AGMO, AGPAT3, AHRR, AKAIN1, AKAP13, AKAP19, AKAP6, AKIP1, AKR1B15, AKR1C2, AKT3, ALDH1A2, ALDOA, ALK, ALMS1, ALPK2, AMMECR1, AMZ1, ANAPC5, ANK1, ANKDD1A, ANKFY1, ANKRD11, ANKRD24, ANKRD27, ANKRD30B, ANKRD44, ANKS1B, ANO2, ANO3, ANO4, ANP32B, AOPEP, APBB2, APLF, AQP6, ARHGAP10, ARHGAP15, ARHGAP20, ARHGAP24, ARHGAP25, ARHGAP29, ARHGAP5, ARHGEF28, ARID4B, ARID5B, ARIH2, ARL15, ARMC7, ARMH1, ARMS2, ARNT2, ARSB, ARV1, ARVCF, ASH1L, ASIC2, ASTN2, ATF2, ATG7, ATP10B, ATP2B2, ATP2B4, ATP5MC2, ATP5MF-PTCD1, ATP6V1B1, ATP9B, ATPAF1, ATRNL1, ATXN10, AUTS2, B4GALT6, BANK1, BBS10, BBS5, BBX, BCAS3, BCAS4, BCHE, BCL2, BCL2L1, BCR, BEND2, BICDL1, BLOC1S5, BLTP3A, BMP7, BRCA2, BRD3, BRI3, BRWD1, BSN, BTBD1, BTBD9, BTN2A1, BTNL8, BUB1B, C10orf67, C10orf71, C10orf90, C12orf56, C14orf39, C16orf46, C1orf141, C22orf39, C4orf51, C6orf89, C8A, CA10, CA2, CA3, CA5A, CABCOCO1, CABIN1, CACNA1C, CACNA1D, CACNA2D3, CACNB2, CADM1, CADM3, CADPS, CADPS2, CALCB, CALCR, CAMK2G, CAMK4, CAMKMT, CAMTA1, CAPN9, CAPRIN1, CAPSL, CARD10, CASD1, CASR, CAST, CATSPERG, CAV2, CBFA2T3, CBX6, CCDC13, CCDC15, CCDC171, CCDC175, CCDC191, CCDC192, CCDC59, CCDC60, CCDC68, CCDC82, CCDC85A, CCDC91, CCNA1, CCNB3, CCND2, CCNG2, CCNI2, CCR3, CCR7, CCSER1, CCT8, CD163L1, CD2AP, CD5L, CDA, CDC42BPA, CDCA2, CDCP1, CDH11, CDH12, CDH18, CDH23, CDH4, CDK14, CDON, CDR2, CELA2A, CEMIP, CENPE, CENPI, CENPP, CEP112, CEP126, CEP135, CEP85, CERS3, CFAP299, CFAP43, CFAP47, CFAP54, CFAP61, CFAP70, CFHR2, CHCHD3, CHD2, CHKA, CHODL, CHRM3, CHRNA7, CHRNB2, CHSY1, CHSY3, CILP2, CIZ1, CLDN23, CLIC2, CLIC5, CLMP, CLSTN2, CLTCL1, CLYBL, CMIP, CNBD1, CNN1, CNOT7, CNTN4, CNTN5, CNTNAP2, CNTNAP4, CNTNAP5, CNTRL, COBL, COG4, COG5, COG6, COL19A1, COL23A1, COL25A1, COL5A2, COL6A6, COLEC12, COMMD1, COMMD10, CORIN, CORO2A, COX10, CPA5, CPED1, CPNE4, CPQ, CPXM2, CRACR2A, CRCP, CREB3L2, CREBRF, CRHR1, CRIM1, CRK, CRX, CRYGN, CSF2RA, CSGALNACT1, CSMD1, CSMD2, CSMD3, CSNK1D, CSNK2A2, CSRNP3, CTCF, CTNNA2, CTNNA3, CTNNBL1, CTNND2, CTRL, CTU1, CUBN, CWF19L1, CWH43, CYB561, CYP39A1, CYP3A4, CYP4F3, CYP4Z1, CYREN, DAAM1, DAB1, DACH2, DCAF6, DCAF8, DCAKD, DCC, DCDC1, DCDC2, DCHS2, DCLK1, DCPH1, DCT, DDX10, DDX19A, DDX60, DDX60L, DEFB118, DENND2C, DENND6A, DEPDC4, DGKB, DHX34, DHX57, DIAPH2, DIDO1, DIS3L2, DKK2, DLG2, DLGAP4, DMD, DMRT1, DNAAF6, DNAH14, DNAH6, DNAI4, DNER, DNM2, DNM3, DNMT3L, DOCK1, DOCK10, DOCK8, DOK5, DOK6, DOP1A, DPF2, DPP6, DPYSL2, DRC7, DRC8, DSC1, DSCAM, DSCAML1, DTD1, DTX3L, DYNC1I1, DYTN, DZIP1, DZIP3, E2F3, EBF1, EDA, EEF1E1, EFR3B, EGFLAM, EGLN3, EHD4, EHHADH, EIF2B5, EIF3H, EIF4G3, ELF2, EML6, EN1, ENOX1, ENTPD1, EPCIP, EPHA5, EPHA6, EPHB1, EPHB3, EPM2A, EPS8, ERAP1, ERBB4, ERCC6, ERGIC1, ERI1, ESR2, ESRRG, ETFA, ETNK2, ETV6, EXO1, EXOC4, EYS, F11R, F5, FAM114A1, FAM120C, FAM153A, FAM184A, FAM227B, FANCA, FANCC, FANK1, FAP, FAT3, FBXL2, FBXL7, FBXO25, FBXW7, FER, FGF13, FGF14, FGF7, FGGY, FHIT, FHOD3, FIGNL1, FILIP1, FIP1L1, FKTN, FLNA, FMN1, FMO4, FMR1, FNDC3A, FNIP1, FOXN3, FPGS, FPGT-TNNI3K, FRMD3, FRMD4A, FRMD6, FRMPD4, FSTL5, FTCD, GABBR2, GABRA2, GABRB1, GABRG3, GABRR1, GALE, GALK2, GAPVD1, GAREM2, GARIN2, GARNL3, GASK1B, GBE1, GCGR, GCK, GHR, GID4, GIPC2, GLT1D1, GLYATL1, GMPR, GNAL, GNG4, GOLGA3, GOLGA4, GOLPH3, GPAT3, GPC5, GPD2, GPM6A, GPRC6A, GPRIN3, GRIA1, GRIA2, GRIA3, GRID2, GRIK1, GRIK2, GRIK4, GRIN1, GRIN2A, GRIPAP1, GRK6, GRM5, GRM8, GRXCR1, GSDMB, GSG1L, GSPT1, GSTM2, GTF2F2, GTF2H3, GXYLT2, HAVCR2, HBE1, HBG2, HCLS1, HCRTR2, HDAC2, HDAC9, HDGFL2, HECW1, HECW2, HELQ, HEMGN, HHAT, HHIPL1, HHLA1, HIKESHI, HIRA, HNRNPC, HOXA10, HOXA3, HOXA6, HOXA7, HPSE, HPSE2, HS3ST1, HS3ST4, HS3ST5, HS6ST2, HS6ST3, HSD17B11, HSPB8, HUNK, HYDIN, IARS2, IDH3A, IFT81, IGF2BP3, IGSF1, IGSF9B, IL15, IL18, IL1RAP, IL1RAPL2, IL31RA, IL7, IMMP2L, INPP4B, INPP5K, INSC, INSR, INVS, IPCEF1, IQCH, IRAG1, IRAG2, ISCA1, ITFG1, ITGB1, ITK, ITPK1, ITPR2, IVL, IWS1, JADE2, JAK2, JAKMIP1, JAKMIP3, JPH1, JRKL, KALRN, KATNBL1, KAZN, KCNAB1, KCNB2, KCNC1, KCNC2, KCNH5, KCNH8, KCNIP4, KCNJ12, KCNJ6, KCNK5, KCNK9, KCNMB2, KCNQ3, KCNS3, KCNU1, KCTD16, KCTD17, KCTD7, KCTD8, KDM6A, KHDRBS3, KIAA0825, KIAA1217, KIAA1328, KIAA1549L, KIAA1755, KIF11, KIF27, KIFC3, KIRREL3, KIT, KLC4, KLF12, KLF7, KLHL1, KLHL20, KLHL4, KMO, KMT2A, KMT2C, KNOP1, KPNA6, L3MBTL3, LAMA1, LAMA5, LAMP5, LCA5L, LCORL, LDLRAD4, LETM1, LGALS8, LGR5, LHFPL3, LHFPL6, LINGO2, LIPA, LIPG, LIPH, LLGL1, LMBRD1, LMNTD1, LMO1, LOC400499, LOXL1, LPA, LPAR3, LPP, LRAT, LRFN2, LRFN5, LRMDA, LRP11, LRP1B, LRRC1, LRRC47, LRRC4C, LRRC7, LRRC8E, LRRIQ1, LRRK1, LRRTM3, LRRTM4, LSAMP, LTBP1, LTBP2, LYST, LZTFL1, MACROD1, MACROD2, MAGI1, MAGI2, MALRD1, MAML3, MAN1C1, MAP3K20, MAP4, MAPK10, MAPRE3, MARCHF1, MAST4, MATCAP2, MATR3, MBNL2, MBOAT2, MCAM, MCF2L2, MCM8, MCTP2, MDGA1, MDH2, MEAF6, MECOM, MECR, MED13L, MED16, MEF2A, MEF2D, MEI1, METAP1D, MFN2, MFSD1, MGST1, MIA2, MICAL3, MID1, MIDEAS, MINDY2, MKLN1, MLH1, MLIP, MNAT1, MNMIP1, MORF4L1, MORN1, MOV10L1, MOXD1, MRPL23, MRPS22, MRTFA, MRTFB, MS4A6A, MSI2, MSR1, MTA1, MTA3, MTAP, MTHFD1L, MTHFD2L, MTHFSD, MTMR3, MTMR7, MTSS1, MTUS2, MUC19, MUC5AC, MX2, MXRA5, MYBL1, MYCBPAP, MYO18B, MYO1A, MYO3A, MYO3B, MYO5B, MYO9A, MYRIP, MYT1L, NAA11, NAALADL2, NALF1, NAV3, NBAS, NBEA, NCKAP5, NCOA6, NDOR1, NDST3, NDUFB8, NECTIN3, NEDD9, NEGR1, NEK1, NEK10, NEK5, NEK6, NELL1, NEO1, NETO1, NF1, NFASC, NFATC3, NFYC, NGEF, NHS, NID1, NIN, NKAIN2, NKAIN3, NLGN1, NLRP1, NLRP13, NLRP4, NMBR, NME5, NME7, NMNAT2, NOL4, NPAS3, NPHP3, NPHS2, NR1I3, NR2C1, NR3C1, NR5A2, NRBF2, NRG3, NRG4, NRXN1, NRXN2, NRXN3, NSD2, NTM, NTRK2, NTRK3, NUAK1, NUBPL, NUDCD1, NUMB, NUMBL, NVL, NWD2, NXN, NYAP2, OAZ3, OBSCN, OCA2, ODAD3, OLA1, OPCML, OPHN1, OPN3, OPRD1, OPRM1, OR12D3, OR2F1, OR51B5, OR5V1, OSBP2, OSTF1, OTOF, OTUD7A, OXGR1, OXR1, P3H1, PACRG, PACS1, PACS2, PALLD, PALM2AKAP2, PAPPA, PARD3B, PARG, PARP1, PATJ, PATL2, PAX5, PAXIP1, PCBP3, PCDH11X, PCDH11Y, PCDH15, PCDH9, PCMTD2, PCSK1, PCSK2, PCSK7, PDCD6, PDE1A, PDE1C, PDE4B, PDE4D, PDE7B, PDGFA, PDLIM2, PDSS2, PELI2, PGAP4, PGCKA1, PGM5, PHACTR1, PHACTR2, PHF8, PHGDH, PHKB, PI16, PIGN, PIK3C3, PILRB, PIM2, PIP4K2A, PIP5K1B, PISD, PITPNC1, PKHD1L1, PKNOX2, PLBD1, PLCB1, PLCE1, PLCG2, PLCH1, PLCL1, PLCXD2, PLEC, PLEKHA4, PLEKHB2, PLEKHH2, PLSCR2, PLSCR4, PMEPA1, POC1A, POLE, POLR2M, POTEE, PPFIBP1, PPFIBP2, PPM1H, PPP1R2, PPP1R21, PPP1R9A, PPP2R2B, PPP2R3C, PPP3CA, PRCP, PRDM14, PRDM16, PRDM5, PRELID2, PREP, PRKACB, PRKCA, PRKCB, PRKCE, PRKCH, PRKCZ, PRKD1, PRKG1, PRKN, PRKX, PROM2, PROX1, PRPF18, PRR4, PRUNE2, PSG1, PSG3, PSG4, PSG8, PSTPIP1, PTCD1, PTGR3, PTGS1, PTH2R, PTPRA, PTPRD, PTPRG, PTPRK, PTPRM, PTPRN2, PTPRR, PTPRT, PTPRZ1, PTS, PWWP3A, PXDN, PXDNL, PYHIN1, QTGAL, QTMAN, QTRT2, R3HDM4, RAB2A, RAB31, RAB3C, RAB3GAP2, RAB7A, RABGAP1L, RABGEF1, RACGAP1, RAE1, RAI14, RALA, RALGPS1, RALYL, RANBP17, RANBP2, RAP1GAP, RAPGEF1, RAPGEF4, RAPGEF6, RASA1, RASGRP1, RASGRP3, RBFOX1, RBFOX3, RBL1, RBM20, RBM6, RBMS3, RCOR1, RDX, REV1, RFTN1, RFX3, RGS6, RGS8, RGS9, RHBDD1, RHBG, RHOBTB1, RHOH, RIMBP2, RIMS2, RIMS3, RLF, RNF128, RNF149, RNF150, RNF152, RNF180, RNF208, RNF24, ROBO1, ROBO2, ROCK2, ROR1, RORA, RPAIN, RPS6KA2, RPTOR, RRP7A, RSRC1, RTEL1, RTTN, RUNDC3B, RXFP1, SAMD13, SAMD3, SARAF, SBF2, SCAPER, SCARA5, SCG3, SCMH1, SCUBE1, SCUBE3, SDK2, SDSL, SEC23IP, SEC24D, SEC31B, SEC63, SEL1L2, SELENOI, SELPLG, SEM1, SEMA3A, SEMA5A, SEMA6D, SENP7, SEPTIN14, SEPTIN3, SEPTIN8, SERPINB1, SESN1, SEZ6L, SEZ6L2, SFSWAP, SGCD, SGCZ, SH3BP4, SH3GL2, SH3KBP1, SH3PXD2A, SH3RF3, SH3TC2, SHANK2, SHOC2, SHROOM3, SIL1, SIPA1L1, SLAMF1, SLC16A7, SLC22A10, SLC22A25, SLC24A2, SLC25A12, SLC25A18, SLC26A7, SLC27A2, SLC27A6, SLC2A13, SLC2A9, SLC30A5, SLC30A8, SLC35F1, SLC35F2, SLC35F3, SLC36A3, SLC38A12, SLC39A8, SLC44A3, SLC4A10, SLC5A1, SLCO1B3, SLCO1B3-SLCO1B7, SLCO5A1, SMAD6, SMAP1, SMARCAD1, SMG1, SMG6, SMIM12, SMIM23, SMYD3, SNAI3, SNAP91, SNCAIP, SNRPN, SNTG1, SNTG2, SNTN, SNX27, SNX29, SNX30, SORBS2, SORCS3, SORD, SOS2, SOX5, SOX6, SPAG16, SPAG6, SPATA16, SPATA22, SPATA6, SPHKAP, SPMIP4, SPOCK1, SPOCK3, SPON2, SPOPL, SPTBN4, SPTSSB, SRFBP1, SRGAP1, SRGAP3, SRRM4, SS18, SSBP3, ST18, ST3GAL3, ST3GAL4, STAG1, STAG2, STAU2, STEAP1B, STIL, STK3, STK31, STK32A, STPG2, STRADB, STX8, STXBP5L, STXBP6, SUCLG2, SUGCT, SUPT20H, SUPT3H, SUSD1, SV2B, SVOP, SYAP1, SYCP2, SYN3, SYNE1, SYNPO2, SYNPR, SYT2, SYT6, TAC3, TACC2, TAF2, TAFA1, TAFAZZIN, TANK, TARBP1, TARM1, TBC1D22A, TBC1D30, TBC1D5, TBCA, TBCD, TCF20, TCF4, TDRD5, TDRKH, TEC, TENM2, TENM3, TENM4, TENT5A, TEX11, TEX9, TFAP2D, TFEC, TG, TGFBR3, THSD7B, TIGIT, TIMM23B, TLK2, TLL2, TLN2, TM4SF18, TM4SF5, TMEM132B, TMEM132D, TMEM169, TMEM192, TMEM232, TMEM26, TMIGD3, TMOD3, TMPRSS11A, TMPRSS11F, TMPRSS3, TMTC2, TNFRSF6B, TNNI3K, TONSL, TOR1AIP2, TP63, TPK1, TPRG1, TPRG1L, TPST1, TPX2, TRAK1, TRAK2, TRDN, TRHDE, TRIM29, TRIM4, TRIM71, TRIO, TRMT6, TRPC1, TRPC5, TRPM3, TRPM8, TSHZ2, TSNARE1, TTC34, TTC39C, TTC6, TTLL1, TTLL11, TTN, TUBA1C, TUBB2B, TUBB6, TUBD1, TULP3, TUSC3, TYW1, UBAC2, UBAP2, UBE2B, UBE2E2, UBE2O, UBR3, UBR5, UCK2, UGT1A10, UGT1A4, UGT1A6, UGT1A7, UGT1A8, UGT1A9, UGT3A2, ULBP1, ULK4, UNC13C, UNC5D, UPK2, UQCC1, USH2A, USP18, USP30, USP31, USP32, USP34, USP50, USP54, USP7, UTY, VAV2, VAX2, VN1R4, VPS13B, VPS13C, VPS13D, VPS41, VPS45, VPS8, VWA8, VWC2, VWF, WAC, WBP1L, WDFY3, WDFY4, WDR18, WDR25, WDR35, WDR62, WDR7, WDR72, WDR91, WNK3, WWOX, WWP2, XG, XRN2, ZBTB38, ZBTB7C, ZBTB8A, ZC2HC1B, ZC3H7B, ZCCHC2, ZDHHC11, ZDHHC14, ZFHX2, ZFP91, ZHX2, ZIK1, ZMAT1, ZMYM2, ZMYND12, ZNF112, ZNF143, ZNF276, ZNF280D, ZNF331, ZNF333, ZNF343, ZNF365, ZNF385B, ZNF385D, ZNF407, ZNF418, ZNF419, ZNF48, ZNF490, ZNF493, ZNF506, ZNF544, ZNF565, ZNF585B, ZNF587, ZNF646, ZNF679, ZNF704, ZNF705G, ZNF711, ZNF77, ZNF783, ZNF829, ZNF91, ZNG1C, ZSWIM5, ZSWIM6
Column: 41467_2020_15271_MOESM5_ESM.xlsx-MShef4_standard_mutated_FPKM-ID
Caption: Across all subclones, we detected 5695 de novo SNVs in **4**  Supplementary Data 4

Genes (1277): AAK1, ABCB4, ABCC11, ABCC9, ABCD2, ABHD18, ABHD6, ABI3BP, ABLIM2, ABTB3, ACAD11, ACOXL, ACTR6, ADAD1, ADAM12, ADAM32, ADAMTS12, ADAMTS14, ADAMTS17, ADAMTS20, ADAMTS6, ADAMTSL3, ADCY1, ADCY10, ADCY2, ADCY4, ADD2, ADGRF3, ADGRG3, ADGRL2, ADGRL3, ADK, ADORA3, ADRA1A, AFF3, AGBL1, AGBL3, AGBL4, AGMO, AKAIN1, AKAP13, AKAP19, AKAP6, AKIP1, AKR1B15, AKR1C2, AKT3, ALDH1A2, ALDOA, ALK, ALMS1, ALPK2, AMMECR1, AMZ1, ANK1, ANKFY1, ANKRD11, ANKRD24, ANKRD27, ANKRD30B, ANKRD44, ANKS1B, ANO2, ANO4, ANP32B, AOPEP, APBB2, APLF, AQP6, ARHGAP10, ARHGAP15, ARHGAP20, ARHGAP24, ARHGAP25, ARHGAP29, ARHGAP5, ARID4B, ARID5B, ARIH2, ARL15, ARMC7, ARMH1, ARMS2, ARNT2, ARSB, ARV1, ARVCF, ASH1L, ASIC2, ASTN2, ATF2, ATG7, ATP10B, ATP2B2, ATP2B4, ATP5MC2, ATP6V1B1, ATP9B, ATPAF1, ATRNL1, ATXN10, AUTS2, B4GALT6, BANK1, BBS10, BBS5, BBX, BCAS3, BCAS4, BCHE, BCL2, BCL2L1, BCR, BEND2, BICDL1, BLTP3A, BMP7, BRCA2, BRD3, BRI3, BSN, BTBD1, BTBD9, BTN2A1, BTNL8, BUB1B, C10orf67, C10orf71, C10orf90, C12orf56, C14orf39, C16orf46, C1orf141, C4orf51, C8A, CA10, CA2, CA3, CA5A, CABCOCO1, CABIN1, CACNA1C, CACNA1D, CACNA2D3, CACNB2, CADM1, CADM3, CADPS, CADPS2, CALCB, CALCR, CAMK2G, CAMK4, CAMKMT, CAMTA1, CAPRIN1, CAPSL, CARD10, CASD1, CASR, CATSPERG, CBFA2T3, CBX6, CCDC13, CCDC15, CCDC171, CCDC191, CCDC59, CCDC60, CCDC68, CCDC7, CCDC82, CCDC85A, CCDC91, CCNA1, CCNB3, CCND2, CCNG2, CCNI2, CCR3, CCR7, CCSER1, CCT8, CD163L1, CD2AP, CD5L, CDA, CDC42BPA, CDCA2, CDCP1, CDH11, CDH12, CDH18, CDH23, CDH4, CDK14, CDON, CDR2, CELA2A, CEMIP, CENPE, CENPI, CENPP, CEP112, CEP126, CEP135, CEP85, CFAP299, CFAP43, CFAP47, CFAP54, CFAP61, CFAP70, CFHR2, CHCHD3, CHD2, CHKA, CHODL, CHRM3, CHRNA7, CHRNB2, CHSY1, CHSY3, CILP2, CIZ1, CLDN23, CLIC2, CLIC5, CLMP, CLSTN2, CLTCL1, CLYBL, CMIP, CNBD1, CNN1, CNOT7, CNTN4, CNTN5, CNTNAP2, CNTNAP4, CNTNAP5, CNTRL, COBL, COG4, COG5, COG6, COL19A1, COL23A1, COL25A1, COL5A2, COL6A6, COLEC12, COMMD1, COMMD10, CORIN, CORO2A, COX10, CPA5, CPED1, CPNE4, CPQ, CPXM2, CRACR2A, CREB3L2, CREBRF, CRHR1, CRIM1, CRK, CRX, CSF2RA, CSGALNACT1, CSMD1, CSMD2, CSMD3, CSNK1D, CSNK2A2, CSRNP3, CTCF, CTNNA2, CTNNA3, CTNNBL1, CTNND2, CTRL, CTU1, CUBN, CWF19L1, CWH43, CYB561, CYP39A1, CYP3A4, CYP4Z1, DAAM1, DAB1, DACH2, DCAF6, DCAF8, DCAKD, DCC, DCDC1, DCDC2, DCHS2, DCLK1, DCPH1, DCT, DDX10, DDX19A, DDX60, DDX60L, DEFB118, DENND2C, DENND6A, DGKB, DHX34, DHX57, DIAPH2, DIDO1, DIS3L2, DKK2, DLG2, DLGAP4, DMD, DMRT1, DNAAF6, DNAH6, DNAI4, DNER, DNM2, DNM3, DOCK1, DOCK10, DOCK8, DOK5, DOK6, DOP1A, DPF2, DPP6, DPYSL2, DRC7, DRC8, DSC1, DSCAML1, DTD1, DTX3L, DYNC1I1, DYTN, DZIP1, DZIP3, E2F3, EBF1, EDA, EFR3B, EGFLAM, EGLN3, EHD4, EIF2B5, EIF3H, EIF4G3, ELF2, EML6, EN1, ENOX1, ENTPD1, EPHA5, EPHA6, EPHB1, EPM2A, EPS8, ERAP1, ERBB4, ERCC6, ERGIC1, ERI1, ESR2, ESRRG, ETFA, ETNK2, ETV6, EXO1, EXOC4, EYS, F11R, F5, FAM114A1, FAM120C, FAM184A, FAM227B, FANCA, FANCC, FANK1, FAP, FAT3, FBXL2, FBXL7, FBXO25, FBXW7, FER, FGF13, FGF14, FGGY, FHIT, FHOD3, FIGNL1, FILIP1, FIP1L1, FKTN, FLNA, FMN1, FMO4, FMR1, FNDC3A, FOXN3, FPGS, FRMD3, FRMD4A, FRMD6, FRMPD4, FSTL5, FTCD, GABBR2, GABRA2, GABRB1, GABRG3, GABRR1, GALE, GALNT10, GALNT12, GALNT13, GALNT14, GALNT9, GALNTL6, GAPVD1, GAREM2, GARIN2, GARNL3, GASK1B, GBE1, GCGR, GCK, GHR, GID4, GIPC2, GLT1D1, GLYATL1, GMPR, GNAL, GNG4, GOLGA4, GOLPH3, GPC5, GPD2, GPM6A, GPR179, GPRC6A, GPRIN3, GRIA1, GRIA2, GRIA3, GRID2, GRIK1, GRIK2, GRIK4, GRIN1, GRIN2A, GRIN2B, GRIPAP1, GRK6, GRM5, GRM8, GRXCR1, GSDMB, GSG1L, GSPT1, GSTM2, GTF2F2, GTF2H3, GXYLT2, HAVCR2, HBG2, HCLS1, HCRTR2, HDAC2, HDAC9, HECW1, HECW2, HELQ, HEMGN, HHAT, HHIPL1, HIKESHI, HIRA, HNRNPC, HOXA3, HPSE, HPSE2, HS3ST1, HS3ST4, HS6ST2, HS6ST3, HSD17B11, HSPB8, HUNK, HYDIN, IARS2, IDH3A, IFT81, IGF2BP3, IGSF1, IGSF9B, IL15, IL1RAP, IL1RAPL2, IL31RA, IL7, IMMP2L, INPP4B, INPP5K, INSC, INSR, INVS, IQCH, IQCJ-SCHIP1, IRAG1, IRAG2, ISCA1, ITFG1, ITGB1, ITK, ITPK1, ITPR2, IVL, IWS1, JADE2, JAK2, JAKMIP1, JAKMIP3, JPH1, JRKL, KALRN, KATNBL1, KAZN, KCNAB1, KCNB2, KCNC1, KCNC2, KCNH5, KCNH8, KCNIP4, KCNJ12, KCNK5, KCNK9, KCNMB2, KCNQ3, KCNS3, KCNU1, KCTD16, KCTD17, KCTD7, KCTD8, KDM6A, KHDRBS3, KIAA0825, KIAA1217, KIAA1328, KIAA1549L, KIAA1755, KIF11, KIF27, KIFC3, KIRREL3, KIT, KLC4, KLF12, KLF7, KLHL1, KLHL20, KLHL4, KMO, KMT2A, KMT2C, KNOP1, KPNA6, L3MBTL3, LAMA1, LAMA5, LAMP5, LCORL, LDLRAD4, LETM1, LGALS8, LGR5, LHFPL3, LHFPL6, LINGO2, LIPA, LIPG, LIPH, LLGL1, LMBRD1, LMNTD1, LMO1, LOXL1, LPA, LPAR3, LPP, LRAT, LRFN2, LRFN5, LRMDA, LRP11, LRP1B, LRRC1, LRRC47, LRRC4C, LRRC7, LRRC8E, LRRIQ1, LRRK1, LRRTM4, LSAMP, LTBP1, LTBP2, LYST, LZTFL1, MACROD1, MACROD2, MAGI1, MAGI2, MALRD1, MAML3, MAN1C1, MAP4, MAPK10, MAST4, MATCAP2, MBNL2, MBOAT2, MCAM, MCF2L2, MCM8, MCTP2, MDGA1, MDH2, MEAF6, MECOM, MECR, MED13L, MED16, MEF2A, MEF2D, MEI1, METAP1D, MFN2, MFSD1, MGST1, MIA2, MID1, MIDEAS, MINDY2, MKLN1, MLH1, MLIP, MNAT1, MNMIP1, MORF4L1, MORN1, MOV10L1, MOXD1, MRC1, MRPL23, MRPS22, MRTFA, MRTFB, MS4A6A, MSI2, MSR1, MTA1, MTA3, MTAP, MTHFD1L, MTHFD2L, MTHFSD, MTMR3, MTMR7, MTSS1, MTUS2, MUC19, MUC5AC, MX2, MXRA5, MYBL1, MYCBPAP, MYO18B, MYO3A, MYO3B, MYO5B, MYO9A, MYRIP, MYT1L, NAALADL2, NALF1, NAV3, NBAS, NBEA, NBPF10, NCKAP5, NCOA6, NDOR1, NDST3, NECTIN3, NEDD9, NEGR1, NEK1, NEK10, NEK5, NEK6, NELL1, NEO1, NETO1, NF1, NFASC, NFATC3, NFYC, NGEF, NHS, NID1, NIN, NKAIN2, NKAIN3, NLGN1, NLRP1, NLRP13, NLRP4, NMBR, NME5, NME7, NMNAT2, NOL4, NPAS3, NPHS2, NR1I3, NR2C1, NR3C1, NR5A2, NRBF2, NRG3, NRG4, NRXN1, NRXN2, NRXN3, NSD2, NTM, NTRK2, NTRK3, NUAK1, NUBPL, NUDCD1, NUMB, NUMBL, NWD2, NXN, NYAP2, OAZ3, OBSCN, OCA2, ODAD3, OLA1, OPCML, OPHN1, OPRD1, OPRM1, OR5V1, OSTF1, OTOF, OXGR1, OXR1, P3H1, PACRG, PACS1, PACS2, PALLD, PALM2AKAP2, PAPPA, PARD3B, PARG, PARP1, PATJ, PATL2, PAX5, PAXIP1, PCBP3, PCDH11X, PCDH11Y, PCDH15, PCDH9, PCMTD2, PCSK2, PCSK7, PDCD6, PDE1A, PDE1C, PDE4B, PDE4D, PDE7B, PDGFA, PDLIM2, PDSS2, PELI2, PGCKA1, PGM5, PHACTR1, PHACTR2, PHF8, PHGDH, PHKB, PI16, PIGN, PIK3C3, PILRB, PIM2, PIP4K2A, PIP5K1B, PISD, PITPNC1, PKD1L2, PKHD1L1, PKNOX2, PLBD1, PLCB1, PLCE1, PLCG2, PLCH1, PLCL1, PLCXD2, PLEC, PLEKHA4, PLEKHB2, PLEKHH2, PLSCR2, PLSCR4, PMEPA1, POC1A, POLE, PPFIBP1, PPFIBP2, PPM1H, PPP1R2, PPP1R21, PPP1R9A, PPP2R2B, PPP2R3C, PPP3CA, PRCP, PRDM14, PRDM16, PRDM5, PRELID2, PREP, PRKACB, PRKCA, PRKCB, PRKCE, PRKCH, PRKCZ, PRKD1, PRKG1, PRKN, PRKX, PROM2, PROX1, PRPF18, PRR4, PRUNE2, PSG1, PSG3, PSG4, PSG8, PSTPIP1, PTCD1, PTGR3, PTGS1, PTH2R, PTPRA, PTPRD, PTPRG, PTPRK, PTPRM, PTPRN2, PTPRR, PTPRT, PTPRZ1, PTS, PXDN, PXDNL, PYHIN1, QTGAL, QTMAN, R3HDM4, RAB2A, RAB31, RAB3C, RAB3GAP2, RAB7A, RABGAP1L, RACGAP1, RAE1, RAI14, RALA, RALGPS1, RALYL, RANBP17, RANBP2, RAP1GAP, RAPGEF1, RAPGEF4, RAPGEF6, RASA1, RASGRP1, RASGRP3, RBFOX1, RBFOX3, RBL1, RBM20, RBM6, RBMS3, RBP3, RCOR1, RDX, REV1, RFTN1, RFX3, RGS6, RGS8, RGS9, RHBDD1, RHBG, RHOBTB1, RHOH, RIMBP2, RIMS2, RIMS3, RLF, RNF128, RNF149, RNF150, RNF152, RNF180, RNF208, RNF24, ROBO1, ROBO2, ROCK2, ROR1, RPAIN, RPS6KA2, RPTOR, RRP7A, RSRC1, RTEL1, RTTN, RUNDC3B, RXFP1, SAMD13, SAMD3, SARAF, SBF2, SCAPER, SCARA5, SCG3, SCMH1, SCUBE1, SCUBE3, SDK2, SDSL, SEC23IP, SEC24D, SEC31B, SEC63, SEL1L2, SELPLG, SEMA3A, SEMA5A, SEMA6D, SENP7, SERPINB1, SESN1, SEZ6L, SEZ6L2, SFSWAP, SGCD, SGCZ, SH3BP4, SH3GL2, SH3KBP1, SH3PXD2A, SH3RF3, SH3TC2, SHANK2, SHOC2, SHROOM3, SIL1, SIPA1L1, SLAMF1, SLC16A7, SLC22A10, SLC24A2, SLC25A12, SLC25A18, SLC25A48, SLC26A7, SLC27A2, SLC27A6, SLC2A13, SLC2A9, SLC30A5, SLC30A8, SLC35F1, SLC35F2, SLC35F3, SLC36A3, SLC38A12, SLC39A8, SLC44A3, SLC4A10, SLC5A1, SLCO1B3, SLCO5A1, SMAD6, SMAP1, SMARCAD1, SMG1, SMG6, SMIM12, SMIM23, SMYD3, SNAP91, SNCAIP, SNRPN, SNTG1, SNTG2, SNTN, SNX29, SNX30, SORBS2, SORCS3, SORD, SOS2, SOX5, SOX6, SPAG16, SPAG6, SPATA16, SPATA22, SPATA6, SPHKAP, SPMIP4, SPOCK1, SPOCK3, SPON2, SPOPL, SPTBN4, SPTSSB, SRFBP1, SRGAP1, SRGAP3, SRRM4, SS18, SSBP3, ST18, ST3GAL3, ST3GAL4, STAG1, STAG2, STAU2, STEAP1B, STIL, STK3, STK31, STK32A, STPG2, STX8, STXBP5L, STXBP6, SUCLG2, SUGCT, SUPT20H, SUPT3H, SUSD1, SV2B, SVOP, SYAP1, SYCP2, SYN3, SYNE1, SYNPO2, SYNPR, SYT2, SYT6, TAC3, TACC2, TAF2, TAFA1, TANK, TARBP1, TARM1, TBC1D22A, TBC1D30, TBC1D3H, TBC1D5, TBCA, TBCD, TCF20, TCF4, TDRD5, TEC, TENM2, TENM4, TENT5A, TEX11, TEX9, TFAP2D, TFEC, TG, TGFBR3, THSD7B, TIGIT, TIMM23B, TLK2, TLL2, TLN2, TM4SF5, TMEM132B, TMEM132D, TMEM169, TMEM192, TMEM232, TMEM26, TMOD3, TMPRSS3, TMTC2, TONSL, TOR1AIP2, TP63, TPK1, TPRG1, TPRG1L, TPST1, TPX2, TRAK1, TRAK2, TRDN, TRHDE, TRIM29, TRIM4, TRIM71, TRIO, TRMT6, TRPC1, TRPC5, TRPM3, TRPM8, TSHZ2, TSNARE1, TTC34, TTC39C, TTC6, TTLL1, TTLL11, TTN, TUBA1C, TUBB2B, TUBB6, TUBD1, TULP3, TUSC3, TYW1, UBAC2, UBAP2, UBE2B, UBE2E2, UBE2O, UBR3, UBR5, UCK2, UGT1A8, UGT3A2, UHRF1, ULBP1, ULK4, UNC13C, UNC5D, UPK2, UQCC1, USH2A, USP18, USP30, USP31, USP32, USP34, USP50, USP54, USP7, UTY, VAV2, VAX2, VN1R4, VPS13B, VPS13C, VPS13D, VPS41, VPS45, VPS8, VWA8, VWC2, VWF, WAC, WBP1L, WDFY3, WDFY4, WDR18, WDR25, WDR35, WDR62, WDR7, WDR72, WDR91, WNK3, WWOX, WWP2, XG, XRN2, ZAN, ZBTB38, ZBTB7C, ZC2HC1B, ZC3H7B, ZCCHC2, ZDHHC11, ZDHHC14, ZFP91, ZHX2, ZIK1, ZIM2, ZMAT1, ZMYM2, ZMYND12, ZNF143, ZNF276, ZNF280D, ZNF285, ZNF331, ZNF333, ZNF365, ZNF385B, ZNF385D, ZNF407, ZNF418, ZNF419, ZNF48, ZNF490, ZNF493, ZNF506, ZNF544, ZNF565, ZNF585B, ZNF587, ZNF646, ZNF658, ZNF679, ZNF704, ZNF705G, ZNF711, ZNF77, ZNF783, ZNF829, ZNF91, ZSWIM5, ZSWIM6
Column: 41467_2020_15271_MOESM5_ESM.xlsx-MShef4_FPKM_and_mutations-Gene
Caption: Across all subclones, we detected 5695 de novo SNVs in **4**  Supplementary Data 4

Genes (1230): ABCA12, ABCA13, ABCB1, ABCC4, ABCC9, ABCD2, ABI3BP, ABLIM3, ACER1, ACMSD, ACRV1, ACSL1, ACSM1, ACSS3, ACTG2, ACVR1C, ADAD1, ADAM10, ADAM19, ADAM22, ADAM7, ADAM9, ADAMTS12, ADAMTS16, ADAMTS17, ADAMTS19, ADAMTS2, ADARB2, ADCY8, ADGB, ADGRG2, ADGRL3, ADGRL4, ADGRV1, ADHFE1, ADRA1B, AFF3, AGBL4, AGO3, AGPAT4, AGPS, AGXT2, AHCYL2, AIG1, AK4, AK7, AK9, AKAP6, AKAP9, AKR1D1, ALCAM, ALG14, ALK, AMPD3, AMPH, AMTN, ANGPT1, ANKFN1, ANKRD11, ANKRD17, ANKRD30B, ANKRD33B, ANKRD36, ANKRD44, ANKS1A, ANO3, ANP32A, AOPEP, AP3B2, APBB3, APC2, APLF, APOBEC3B, APOBEC3F, APOBEC3G, APP, ARAP2, ARB2A, AREL1, ARHGAP15, ARHGAP20, ARHGAP33, ARHGAP42, ARHGEF4, ARPP19, ARRDC3, ARSB, ARSI, ART3, ASAH2B, ASB5, ASB8, ASIC2, ASPH, ASS1, ASTN1, ATAD2, ATAD2B, ATCAY, ATG10, ATG2B, ATM, ATP2B3, ATP6V1B1, ATP6V1E1, ATP8A2, ATRNL1, ATXN3, AUTS2, AXIN1, B3GAT2, B3GLCT, B3GNT2, BANK1, BANP, BARD1, BAZ2B, BCAR3, BCL9L, BCO1, BEND2, BFSP1, BMAL1, BMERB1, BMPR1A, BMPR2, BRD8, BRINP3, BUB3, C10orf90, C11orf65, C12orf42, C18orf63, C1orf105, C1orf52, C2orf15, C9orf85, CA10, CACNA1C, CACNA1F, CACNA1H, CACNA2D1, CACNB2, CADM2, CALCR, CALN1, CAMK1D, CAND2, CAP2, CARM1, CASR, CBFA2T3, CBLB, CC2D2B, CCDC102B, CCDC141, CCDC144A, CCDC148, CCDC171, CCDC3, CCDC33, CCDC39, CCDC57, CCDC7, CCDC85A, CCER1, CCNT2, CCSER1, CD38, CDH12, CDH13, CDH18, CDH23, CDH4, CDK5RAP1, CDKL2, CDKL5, CDYL, CELSR1, CENPA, CENPK, CEP164, CEP170B, CFAP206, CFAP20DC, CFAP299, CFAP44, CFAP47, CFAP54, CFAP57, CFAP92, CFLAR, CGNL1, CHD6, CHIC2, CHMP3, CHN2, CHRM3, CHRNA4, CHRNA7, CLCN5, CLDN4, CLEC9A, CLMN, CLMP, CLSTN2, CMAS, CMKLR2, CNBD1, CNDP1, CNGB3, CNOT6L, CNTN1, CNTN3, CNTN4, CNTN5, CNTNAP2, CNTNAP3, CNTNAP4, CNTNAP5, COL11A1, COL14A1, COL15A1, COL20A1, COL22A1, COL25A1, COL4A2, COL9A1, COPS2, COX7B2, COXFA4L3, CPEB3, CPN2, CPNE2, CPNE8, CPOX, CPQ, CRACDL, CREG1, CREG2, CRIM1, CRIP2, CRIPTO, CRPPA, CSAD, CSGALNACT1, CSMD1, CSMD3, CSTF3, CTIF, CTNNA2, CTNNA3, CTNND2, CTPS2, CTSS, CUX1, CWC25, CWC27, CWH43, CYFIP1, CYP11B1, CYP2C19, CYSTM1, CYTH1, DAB1, DAB2IP, DACH1, DACH2, DAP, DAW1, DCAF4, DCBLD2, DCC, DCDC1, DCLK2, DCP1A, DDHD1, DDX10, DDX60L, DEFB121, DENND1A, DENND4C, DEUP1, DGCR2, DGKB, DHFR, DHFR2, DHRS3, DIAPH1, DIAPH2, DIP2C, DKK2, DLEU7, DLG2, DLGAP4, DMAC2, DMD, DMRT1, DNAH3, DNAH9, DNAI7, DNAJC10, DNASE1L1, DNER, DNM3, DNPEP, DOCK10, DOCK11, DOCK3, DOCK9, DOK6, DPCD, DPF3, DPP10, DPP6, DPPA2, DPY19L2, DPY30, DPYD, DRG1, DSCAM, DSPP, DUSP18, EBF3, EBNA1BP2, EEF1AKMT1, EEFSEC, EFCAB3, EFCAB6, EFHC1, EFS, EGLN1, EGLN3, EHBP1, EIF2B5, EIF2S3, EIF4A2, EIF4G3, ELAPOR2, ELF1, ELF3, ELK3, ELL, ELMO1, EMC8, EMCN, EML2, ENO3, ENSA, ENTREP2, EPB41, EPG5, EPHA5, EPHA6, EPN2, EPS8, ERBIN, ERC1, ERC2, ESPN, ESPNL, ESR1, ESR2, ESRRG, ETNK2, ETV6, EXOC6B, EYA4, EYS, F13A1, F8, FA2H, FAM107B, FAM114A2, FAM135B, FAM13B, FAM151B, FANCM, FARP2, FAT3, FBN2, FBN3, FBXL17, FCGR2B, FCGR3A, FCHO2, FCRL3, FGB, FGF12, FGF5, FGF7, FGGY, FHIT, FIP1L1, FKBP3, FLRT2, FLT3, FMNL1, FNDC3B, FOXK1, FOXN3, FOXO1, FOXP1, FRMD4B, FRY, FSIP2, FSTL4, FSTL5, FUT8, FXR2, FYTTD1, FZR1, GABBR2, GABRA3, GABRA5, GABRA6, GABRB2, GABRB3, GABRG3, GADL1, GAL3ST2, GALK2, GALNT16, GALNTL6, GAREM1, GBP7, GDPD1, GFOD1, GFRA1, GIMAP8, GIN1, GIPC2, GJC3, GLE1, GLMN, GLT1D1, GMDS, GML, GMPR, GNG7, GNGT1, GOPC, GPALPP1, GPAM, GPC5, GPC6, GPHN, GPKOW, GPM6B, GPR156, GPR161, GPR4, GPR78, GPT2, GRAMD1B, GRAP2, GRIA3, GRIA4, GRID1, GRID2, GRIK1, GRIK2, GRM1, GRM7, GRM8, GRTP1, GSE1, GSG1L, GSR, GSTCD, GUCY1A2, GXYLT1, H3C8, H4C6, HBG2, HDAC4, HECW2, HEPHL1, HERC1, HERC3, HIPK3, HIVEP2, HIVEP3, HLCS, HMCN1, HOOK3, HP1BP3, HS3ST4, HS6ST3, HSD11B1, HSD17B3, HTR2C, HTR4, HYDIN, ICA1L, IGSF8, IKZF2, IL18R1, IL1RAPL1, IL1RAPL2, IL33R, IMMP2L, INPP4B, INSC, INTS12, IPO11, IPO5, IQCJ-SCHIP1, IQCK, IRAK2, IRGM, ITGA11, ITGA7, ITGA8, ITGA9, ITGB5, ITPR1, JAK2, JARID2, JUP, KANK1, KANSL1, KANSL1L, KCMF1, KCNH1, KCNH7, KCNH8, KCNIP4, KCNQ5, KCTD8, KDM2B, KDM3B, KDM4C, KHDRBS2, KIAA0513, KIF16B, KIF26B, KIF2A, KIF5C, KIFAP3, KIRREL3, KLHL14, KLHL2, KLHL32, KLHL38, KRT12, KRT14, KRT25, KYNU, LAMA2, LAMA3, LAMA5, LAMC3, LARGE1, LCORL, LCP2, LEKR1, LEMD2, LEMD3, LEO1, LGR6, LINGO2, LIPA, LIPI, LMAN1L, LMBRD1, LMTK3, LOXHD1, LPAR1, LPAR4, LPXN, LRAT, LRFN5, LRMDA, LRP1B, LRRC28, LRRC4C, LRRC7, LRRC72, LRRN2, LRRTM3, LRRTM4, LSAMP, LUZP2, LYG1, LYPD6, MACROD2, MAGEC3, MAGI1, MAGI2, MAL2, MAP1B, MAP3K13, MAP3K14, MAP4K1, MAP4K3, MAP4K4, MAP7D2, MAPK10, MAPK6, MAPKAPK5, MBD5, MBNL1, MBNL2, MBP, MCF2L2, MCMBP, MCTP1, MDFIC, MDGA2, ME3, MED12L, MED16, MED27, MED31, MEF2A, MEGF11, MEIG1, MEIOB, MEIS2, MEMO1, MEOX2, MEP1B, MET, METTL16, METTL25, MFHAS1, MFN1, MFSD6, MGAT4C, MGLL, MGST1, MICOS10, MICU2, MKI67, MLIP, MLLT10, MLLT3, MMP26, MPPED2, MROH1, MROH7, MRPS22, MSLN, MSR1, MSRB3, MTA3, MTAP, MTHFD2L, MTHFR, MTMR3, MTPAP, MTRR, MUC16, MUC19, MX2, MYCBP2, MYD88, MYH11, MYH15, MYO15B, MYO18B, MYO1B, MYO6, MYOF, MYT1L, NAALADL2, NAGPA, NALF1, NAV1, NAXD, NAXE, NBAS, NBEA, NCAM2, NCMAP, NCOA3, NDUFAF6, NEDD9, NEGR1, NEK10, NEK11, NELL1, NEU2, NFE2L2, NGFR, NKAIN2, NKAIN4, NLRP11, NLRP13, NLRP4, NLRP8, NLRP9, NNMT, NOB1, NOC4L, NOL10, NOL4, NOS1AP, NOX4, NPAS2, NPAS3, NPC1, NPFFR2, NR1I2, NREP, NRG1, NRP2, NRXN1, NRXN3, NSMCE2, NSUN6, NTM, NTRK2, NUB1, NUBPL, NUMB, NUP205, NUP98, NXF1, NXPH2, NYAP2, ODF2L, OPA3, OR2L13, OR4C3, OR4N2, OR9Q1, OSBPL8, OTOG, P4HA3, PAAF1, PAH, PAK5, PALLD, PALM2AKAP2, PAM, PAPPA, PAPSS2, PARD3, PARD6G, PARG, PARP1, PARVA, PATJ, PAX2, PAX9, PAXIP1, PCBD2, PCBP3, PCDH11X, PCDH11Y, PCDH15, PCDH9, PCDHB5, PCDHGA1, PCDHGA2, PCNX2, PCOLCE2, PCSK2, PCSK5, PDCL, PDE1A, PDE4B, PDE7B, PDGFD, PDK3, PDSS2, PDZD2, PEAK1, PEPD, PFDN1, PHACTR1, PHACTR2, PHF21A, PHF21B, PHKB, PHKG1, PHLPP1, PICALM, PICK1, PID1, PIGC, PIGU, PIK3C2G, PIK3CA, PIPOX, PITPNC1, PITPNM3, PITX3, PKD1L3, PKD2L1, PKHD1, PKHD1L1, PKNOX1, PLCL1, PLCL2, PLD5, PLEKHB2, PLEKHG5, PLEKHS1, PLGRKT, PLXDC2, PLXNC1, PM20D2, PNLIPRP3, PODXL2, POLA1, POLA2, POLR2J2, POLR2J3, POTEM, POU6F1, PPARG, PPFIA3, PPM1H, PPP1R3A, PPP1R9A, PPP2R1A, PPP2R2B, PPP2R2C, PPP2R3C, PPP2R5C, PPP3CB, PPP6R2, PRAMEF6, PRB1, PRDM14, PRDM5, PRDM8, PRELID2, PREPL, PREX2, PRIMPOL, PRKACB, PRKCB, PRKCE, PRKCG, PRKCQ, PRKD1, PRKG2, PRKN, PRMT7, PRRT4, PRRX1, PRRX2, PRUNE1, PSMG1, PTBP3, PTDSS2, PTH2R, PTK2, PTPN21, PTPN5, PTPRC, PTPRD, PTPRG, PTPRJ, PTPRM, PTPRN2, PTPRQ, PTPRS, PUM1, PUS7, PXK, PYCR2, QRICH1, QTGAL, QTMAN, R3HDM2, RAB18, RAB6A, RABGAP1L, RAD50, RAD51B, RAG1, RALGAPA1, RALYL, RANBP17, RARB, RASAL2, RASGRF2, RASGRP3, RB1CC1, RBBP9, RBFOX1, RBL1, RBM27, RC3H2, RCAN1, RCAN2, RDM1, RENBP, RERGL, RFX3, RGS22, RGS6, RGSL1, RHBDL3, RHOJ, RHOT1, RHPN2, RIMS1, RIN2, RMDN2, RND3, RNF145, RNF17, RNF4, ROBO2, ROPN1, RORA, ROS1, RPAP1, RPF2, RPH3A, RPS6KA3, RREB1, RSRC1, RSU1, RTN4, RUNDC3B, RUNX1, RYR2, RYR3, SAE1, SAMD12, SAP30BP, SARDH, SATB2, SCAND3, SCAPER, SCARA5, SCD5, SCEL, SCN3A, SDHC, SEC14L6, SEMA6D, SENP7, SEPSECS, SERPINB10, SERTAD2, SESTD1, SETD2, SFRP4, SFSWAP, SGCD, SGCZ, SGIP1, SGK1, SGO2, SGPP2, SH2D3A, SH3BP2, SH3GL2, SH3KBP1, SHB, SHD, SHISA6, SHLD1, SI, SIGLEC6, SIPA1L3, SLC10A7, SLC15A4, SLC16A12, SLC16A7, SLC17A3, SLC1A1, SLC22A10, SLC22A14, SLC22A4, SLC25A12, SLC27A6, SLC2A13, SLC30A6, SLC35A4, SLC35E4, SLC35F1, SLC35F3, SLC35F6, SLC37A4, SLC39A10, SLC44A5, SLC47A2, SLC4A10, SLC6A5, SLC7A13, SLC8A1, SLCO1B1, SLCO3A1, SLFN12L, SLITRK5, SLMAP, SMAD7, SMARCA2, SMCO4, SMIM12, SMOC2, SNAP91, SND1, SNTB2, SNTG1, SNX29, SORCS1, SORCS2, SORCS3, SORD, SOX5, SP100, SPAG1, SPAG16, SPAG17, SPATA17, SPATA31H1, SPATA6, SPATS2L, SPDYE2, SPEF2, SPEG, SPINK5, SPOCK1, SPOCK3, SPRN, SPTBN5, SPTLC1, SPTLC3, SREK1IP1, SRGAP3, SSR2, SSU72, ST14, ST18, ST3GAL6, ST6GALNAC3, ST8SIA1, STAG1, STAG2, STAU1, STK3, STK32A, STK32B, STPG2, STRC, STUM, STX8, STXBP5L, SUCO, SULT1C2, SULT2B1, SUMF1, SVIL, SYK, TACC2, TACR3, TAFA2, TAL1, TANC1, TANGO2, TANGO6, TAOK1, TAPT1, TASOR, TBC1D12, TBC1D15, TBC1D16, TBC1D32, TBC1D5, TBC1D9, TBCD, TBKBP1, TBPL2, TBX18, TBXAS1, TCF12, TDRD1, TECPR2, TENM2, TEX26, TF, TGFA, TGS1, THEM6, THRB, THSD4, THSD7B, TIAM1, TIGIT, TINAG, TLN2, TM9SF4, TMC1, TMCC1, TMCO5A, TMEM117, TMEM132B, TMEM132D, TMEM132E, TMEM164, TMEM184B, TMEM200A, TMEM232, TMEM234, TMEM260, TMEM51, TMEM68, TMPRSS3, TNFRSF9, TNIP1, TNN, TNNC2, TNPO3, TNRC6B, TNS3, TOM1L2, TP53BP1, TPCN2, TPM1, TPX2, TRABD2A, TRAK1, TRANK1, TRDN, TRERF1, TRHDE, TRIM33, TRIM62, TRIP4, TRPC5, TRPC6, TRPM8, TTC23, TTC28, TTC29, TTC3, TTLL4, TUBGCP5, TXNDC17, TXNDC8, TYRO3, UBE2F, UBE2K, UBE4B, UBR5, UBXN11, UBXN2B, UCK2, UGT2B28, ULK1, ULK4, UMODL1, UNC13C, UNC79, UNC93B1, USH1C, USH2A, USHBP1, USP24, USP33, USP45, USP50, UST, UTP23, UXS1, VAT1L, VCF1, VEGFC, VPS13B, VPS13C, VPS13D, VPS35L, VPS41, VSIG10, VSTM2B, VSTM4, VWC2L, WDFY2, WDFY4, WDR36, WDR41, WDR44, WDR7, WDR70, WFS1, WIPF1, WLS, WNK2, WWOX, XKR4, XPOT, XRN1, XYLB, YIPF6, ZBBX, ZBTB25, ZBTB7C, ZC2HC1B, ZFAT, ZFHX4, ZFP64, ZFPM2, ZFYVE28, ZIM2, ZMAT1, ZNF121, ZNF138, ZNF143, ZNF148, ZNF280D, ZNF3, ZNF341, ZNF385B, ZNF385D, ZNF454, ZNF511, ZNF541, ZNF565, ZNF573, ZNF618, ZNF624, ZNF626, ZNF679, ZNF736, ZNF804A, ZNF816, ZNF831, ZRANB3, ZSCAN25, ZSWIM5
Column: 41467_2020_15271_MOESM5_ESM.xlsx-MShef11_standard_mutated_FPKM-Probe
Caption: Across all subclones, we detected 5695 de novo SNVs in **4**  Supplementary Data 4

Paper: PMC7089967 (part 4 of 6)
